Gene lists read by software from the paper's tables and supplementary files (Rummagene). Names were converted to human gene symbols, whatever the organism studied; row order is not kept.

Genes (6): L2HGDH, TERT, KMT2D, TP53, LRFN4, PCK1
Column: v1.xml-Table_3-Other_PPGLs-related_gene_mutation

Genes (8): SDHB, CARS1, CDKN1A, SDHD, HGF, PRDM2, CBLB, SMARCA4
Column: v1.xml-Table_4-Gene

Genes (181): ZRSR2, PHF6, TNFRSF14, TBX3, NOTCH1, CDKN2A, ELF3, BIRC3, LRIG3, TP63, FAT1, CIITA, ATR, ROBO2, RANBP2, FLCN, CEBPA, EXT2, CASP3, CBL, IKZF1, JAK1, TET2, NOTCH2, SDHC, IRS4, RMI2, SDHD, BAX, TERT, BCOR, ARID1A, FANCD2, SOCS1, SETD2, ERCC4, CDKN1A, BCL9L, MAP3K13, PRDM2, TRIM24, LEF1, POT1, SDHA, PAX5, ATP2B3, SFRP4, CNOT3, ATP1A1, PTK6, CAMTA1, BAP1, TBL1XR1, POLD1, CD274, ARHGEF10L, ATRX, MLH1, WIF1, BCL10, PTPRC, DDX10, FBXW7, GATA1, TENT5C, AMER1, SMC1A, DDX3X, RPL5, USP44, BTK, MEN1, ZMYM3, KMT2C, N4BP2, CUL3, CDKN1B, NCOR1, ACVR2A, BCORL1, CARS1, FH, RPL10, FHIT, PTPN6, PPP6C, SH2B3, FBLN2, RPL22, STK11, TRAF7, STAG1, SLC34A2, CASP9, CASP8, PPARG, FOXO4, FANCG, TSC1, FOXL2, SDHAF2, SMARCA4, ARHGAP35, IGF2BP2, CBLB, TGFBR2, CREB3L1, NKX2-1, GRIN2A, BTG1, DDB2, EED, SETD1B, RBM10, DNM2, GPC3, FEN1, NCOR2, SFPQ, BTG2, ATM, CDH10, SPEN, VHL, CREBBP, ASXL1, NAB2, KEAP1, TCF3, KDM6A, ZNF331, HOXA9, FANCF, RXRA, CNBP, PHOX2B, SDHB, PALB2, HNF1A, SBDS, PTPRB, PTPRD, FANCE, ABI1, HOXA11, ELL, DAXX, ZBTB16, CDKN2C, XPC, STAG2, ID3, FUS, ETV6, POLQ, ELF4, LRP1B, RHOH, BAZ1A, MLF1, TRIM33, RHOA, POLE, CNTNAP2, ERCC3, MAP2K4, ERCC2, LATS2, PTPN13, YWHAE, KDM5C, ARHGEF12, CDC73, FAT4, EPS15, MED12, MUTYH, EZH2, WT1, PBRM1, RUNX1
Column: DataSheet2.xlsx-COSMIC_data_TSG-COSMIC_GENE

Genes (26): RUNX1, NPM1, MALT1, WWTR1, TFEB, TRB, TBL1XR1, IGH, CIITA, ROS1, EWSR1, HMGA2, MYC, RARA, NUP98, RET, FUS, TFE3, ERG, PAX8, KMT2A, ALK, STAT6, MAST2, BCL6, USP6
Column: DataSheet2.xlsx-COSMIC_data_TSG-TRANSLOCATION_PARTNER

Genes (186): KDM5A, PAX5, MAP3K13, WT1, FOXA1, POU2AF1, ABL2, HGF, PIM1, RRAS2, HIP1, PRDM16, LMO1, KIT, ERG, NUTM1, CRTC1, IDH1, LPP, MDM4, BIRC3, PDCD1LG2, HOXC13, LYL1, FLT4, MPL, BRAF, POLQ, KMT2A, CRLF2, HOXA13, GLI1, SH3GL1, ZEB1, STIL, SRSF3, MAFB, KDM6A, FUBP1, GPC3, TP63, TCF3, BCL6, TEC, U2AF1, PIK3R2, CACNA1D, FSTL3, PIK3CA, FOXL2, HOXA11, AR, DDIT3, TAL1, LMO2, WWTR1, FCGR2B, MAP2K4, ELF4, RUNX1, CDKN1A, CHST11, STAT6, PDGFRA, TBX3, ARAF, SND1, RHOA, FGFR4, NOTCH1, HOXC11, MYD88, PTK6, MYOD1, ERBB3, SIX1, PSIP1, CD28, EGFR, P2RY8, CCND1, EZH2, SKI, SSX4, LEF1, RAP1GDS1, CBL, CREB3L2, KCNJ5, JAK2, AKT3, PLCG1, NOTCH2, HOXA9, PIK3CB, FOXO4, DDX6, H3-3A, PTPN11, PRKACA, GATA2, BTK, TMSB4X, NUP98, USP6, AFF3, CSF3R, GATA1, JAK3, MTCP1, HMGA2, DAXX, HMGA1, GNAS, BCL9L, PAX3, MDM2, RAF1, YAP1, MTOR, GNA11, MUC16, JUN, ABL1, CCNE1, TNFRSF17, MAML2, BCL3, FOXP1, ETV1, FOXR1, FEV, CARD11, FCRL4, MECOM, CALR, BCL2L12, CTNNB1, SF3B1, SSX1, ELK4, CCND2, CREBBP, TBL1XR1, NKX2-1, SOX2, TFE3, KDR, BCORL1, DDR2, CDK6, CDK4, CCR4, SRC, GRM3, ATP1A1, SSX2, MYCL, BRD3, WAS, TNC, RAP1B, TRRAP, FLI1, OLIG2, PBX1, ETV5, MITF, NRAS, HNRNPA2B1, MLLT10, DDB2, SMO, CREB1, TERT, IRS4, JAK1, CXCR4, MAP2K2, LCK, TRIM24, BRD4, ACVR1, CHD4, HIF1A, MACC1
Column: DataSheet2.xlsx-COSMIC_data_Oncogenes-full_COSMIC_GENE

Genes (36): PAX5, MLLT10, IL2, TRB, FIP1L1, IGL, FUS, KMT2A, NUTM1, ERG, PLAG1, CAMTA1, SLC45A3, TFEB, MAML2, MECOM, BRAF, ETV6, NAB2, CCND1, RARA, TRD, CRLF2, DNAJB1, MALT1, CIITA, BCL6, TAL1, EWSR1, TRA, TBL1XR1, NUP98, SS18, CACNA2D1, ETV1, IGH
Column: DataSheet2.xlsx-COSMIC_data_Oncogenes-TRANSLOCATION_PARTNER

Paper: PMC13521833
